Paper: PMC6058390
Gene lists read by software from the paper's tables and supplementary files (Rummagene). Names were converted to human gene symbols, whatever the organism studied; row order is not kept.

Column: 13073_2018_567_MOESM1_ESM.docx-1-E2F5
Caption: The cell type labels are based on marker expression patterns shown in Additional file **1**  Supplementary figures and tables. (DOCX 17628 kb)
Genes (19): BRCA1 CCNE1 CCNE2 CDC25A CDC45 CDC6 CDKN2C CDKN3 DHFR E2F1 MCM2 MCM6 MSH2 NASP NPAT PCNA RRM1 RRM2 SLBP

Column: 13073_2018_567_MOESM1_ESM.docx-1-TYMS
Caption: The cell type labels are based on marker expression patterns shown in Additional file **1**  Supplementary figures and tables. (DOCX 17628 kb)
Genes (18): AURKA BIRC5 BUB1 BUB1B CCNA2 CCNB1 CCNB2 CCNF CDC20 CDC25B CDC25C CDKN2D CENPA CENPF CKS1B CKS2 PLK1 TOP2A

Column: 13073_2018_567_MOESM1_ESM.docx-2-SAA3P
Caption: The cell type labels are based on marker expression patterns shown in Additional file **1**  Supplementary figures and tables. (DOCX 17628 kb)
Genes (9): CFH FAM177B LTF MSMP PI3 PLA2G2A SAA1 SAA2 SLPI

Column: 13073_2018_567_MOESM1_ESM.docx-2-RP11-745C15_2
Caption: The cell type labels are based on marker expression patterns shown in Additional file **1**  Supplementary figures and tables. (DOCX 17628 kb)
Genes (9): C1R C1S CCL2 CHI3L1 CHI3L2 HP NAMPT NNMT PTX3

Column: 13073_2018_567_MOESM1_ESM.docx-2-SOD2
Caption: The cell type labels are based on marker expression patterns shown in Additional file **1**  Supplementary figures and tables. (DOCX 17628 kb)
Genes (9): AEBP1 CAVIN1 CCN1 CD44 CP CXCL2 EFEMP1 SPOCD1 TCIM

Column: 13073_2018_567_MOESM1_ESM.docx-2-COL6A2
Caption: The cell type labels are based on marker expression patterns shown in Additional file **1**  Supplementary figures and tables. (DOCX 17628 kb)
Genes (7): CHL1 GBP1 GLIPR1 MGST1 NFKBIZ SERPING1 SNX10

Column: 13073_2018_567_MOESM1_ESM.docx-2-TNFAIP2
Caption: The cell type labels are based on marker expression patterns shown in Additional file **1**  Supplementary figures and tables. (DOCX 17628 kb)
Genes (8): ABCC3 ACTN1 FAM20C NPNT PDPN S100A10 SAA4 SLC16A7

Column: 13073_2018_567_MOESM1_ESM.docx-2-MT1L
Caption: The cell type labels are based on marker expression patterns shown in Additional file **1**  Supplementary figures and tables. (DOCX 17628 kb)
Genes (9): CEBPD CXCL14 FN1 GADD45B MT1E MT1G TIMP1 TNFAIP3 VCAM1

Column: 13073_2018_567_MOESM1_ESM.docx-2-FOSB
Caption: The cell type labels are based on marker expression patterns shown in Additional file **1**  Supplementary figures and tables. (DOCX 17628 kb)
Genes (8): C6orf141 CA12 COL6A1 DCN GBP2 TAGLN TNC YBX3

Column: 13073_2018_567_MOESM1_ESM.docx-2-LRIG3
Caption: The cell type labels are based on marker expression patterns shown in Additional file **1**  Supplementary figures and tables. (DOCX 17628 kb)
Genes (8): DPYD H2AC19 IL32 MGP MT1A MT1HL1 RGS2 TPD52L1

Column: 13073_2018_567_MOESM1_ESM.docx-2-MT2P1
Caption: The cell type labels are based on marker expression patterns shown in Additional file **1**  Supplementary figures and tables. (DOCX 17628 kb)
Genes (9): CSF1 JUNB LGALS3 MAN1C1 MT1H SCG2 SLC39A14 TAGLN2 USP38

Column: 13073_2018_567_MOESM1_ESM.docx-2-MRC2
Caption: The cell type labels are based on marker expression patterns shown in Additional file **1**  Supplementary figures and tables. (DOCX 17628 kb)
Genes (8): CXCL3 F3 MOXD1 OSMR PTGS2 RDH10 SERPINE1 TMEM132E

Column: 13073_2018_567_MOESM1_ESM.docx-3-Macrophage_Gene_Set
Caption: The cell type labels are based on marker expression patterns shown in Additional file **1**  Supplementary figures and tables. (DOCX 17628 kb)
Genes (166): ADAMDEC1 ADAMTSL4 AHR ALPK1 ANPEP ANXA11 AOAH APOBR APOC2 AQP9 ARHGAP15 ATP8B4 B3GNT8 BHLHE40 CARD11 CCDC69 CCL1 CCL17 CCL22 CCR1 CCR2 CD40 CD74 CD80 CFP CIITA CLEC12A CLEC4E CLEC9A CNN2 CREM CRIP1 CSF2RB CTDSP1 CXCL16 CXCL2 CXCL3 CXCR4 CYBB CYTH1 CYTIP DAPK1 DCSTAMP DNASE1L1 DOCK5 DOK3 DPEP2 DRAM1 DSE EMB EMILIN2 EVI2B FAM107B FFAR2 FGR FLT3 FOSL2 FPR2 FUT4 FXYD5 GAB3 GALNT6 GAPT GPR132 GPR141 GPR35 GPR65 GRK3 GSN GYPC HGF HIC1 HP HTR7 IFITM2 IL10 IL1R2 IL1RN IL2RA IL2RG IL7R ITGA4 ITGA9 ITGB7 JAK2 JAML KCNAB2 KMO KYNU LILRA6 LILRB3 LRRC8C LSP1 MALT1 MAP4K1 MAPK13 MEFV METRNL MNDA MS4A7 MTHFR MYO1G MYOF NAPSA NFIL3 NFKBIE NLRC4 NR4A2 NR4A3 PDE8A PIM1 PLA2G7 PLAC8 PLBD1 PLTP PLXND1 PMAIP1 PPARG PRDM1 PRKCH PSTPIP1 PTGER2 PTPN22 PTPN7 QPCT RAB11FIP1 RASGRP4 RBMS1 RGS1 RGS18 RIN3 RUNX3 S100A11 SAMHD1 SELL SEMA4A SERPINB9 SH3BGRL SIGLEC1 SLAMF7 SMPDL3A SPINT2 ST3GAL1 ST8SIA4 STAT4 STOM SYNGR2 SYTL3 TACSTD2 TBC1D10C TFEC TGFBI THBD THBS1 TIMD4 TLR5 TLR8 TNFAIP2 TNFRSF18 TNFRSF4 TNIP3 TREM1 TREML4 VDR ZC3H12D ZMYND15

Column: 13073_2018_567_MOESM1_ESM.docx-3-Microglial_Gene_Set
Caption: The cell type labels are based on marker expression patterns shown in Additional file **1**  Supplementary figures and tables. (DOCX 17628 kb)
Genes (46): ABCB4 ADORA3 ADRB2 BIN1 CD37 CD81 CHST11 COL6A3 COX6A2 CST7 CTSD DDX43 DNAJA4 FAM149A GLUL GPR34 GPR84 GRAP HEXB KCNMA1 KLF2 MEF2C MLPH MLXIPL NAV3 OLFML2B OLFML3 OTUD1 P2RY12 PDE3B PDGFB PHACTR1 PLXDC2 RASGRP3 RGL3 RHOB RNF128 RUMY1 SCN1B SDK1 SERPINE1 SLC2A5 SUSD3 TAL1 TLN2 TMEM119
